Paper: PMC5116685
Gene lists read by software from the paper's tables and supplementary files (Rummagene). Names were converted to human gene symbols, whatever the organism studied; row order is not kept.

Column: acm.2015.0350.nxml-Table-Gene_symbol
Caption: mRNAs in the dampness-heat retention syndrome that involved 17 pathways normalized (Tables 13 and **14**)  Pathways of Genetic Expression Close to the Healthy Control Group in the Dampness-Heat Retention GroupH3F3B, LOC644914, H3F3AIL8, NFKBIANFKBIA, PTGS2MLH3NAMPTSAT1IL8PTGS2NFKBIADUSP1
Genes (7): CXCL8, DUSP1, MLH3, NAMPT, NFKBIA, PTGS2, SAT1
